Paper: PMC3731316
Gene lists read by software from the paper's tables and supplementary files (Rummagene). Names were converted to human gene symbols, whatever the organism studied; row order is not kept.

Column: pone.0069142.pdf-1-Table_2
Genes (17): AMOTL1, CTNND2, FAM110B, FNBP1, INTU, JAK2, LCA5, MPRIP, NLGN1, RCSD1, SGCD, STIM1, TBC1D4, TLR1, TNNI3K, TTLL9, WDPCP
